Paper: PMC11417263
Source: Rummagene, which extracts columns of genes from supplementary tables. Genes are given as human symbols even where the study used another organism, and not in the table's order.

Column: main.nxml-Table_2-Gene
Genes (6): BMP2 BMP3 GAPDH MMP13 MMP9 RUNX2
